Paper: PMC4314701
Gene lists read by software from the paper's tables and supplementary files (Rummagene). Names were converted to human gene symbols, whatever the organism studied; row order is not kept.

Column: lt0020-1127.nxml--Gene_Name
Caption: to the RNA extracted from donor hepatocytes. The TaqMan assay numbers are listed in Table**1**  TaqMan Probe InformationGAPDHALBCYP1A1CYP1A2CYP2A6CYP2B6CYP2C8CYP2C9CYP2C18CYP2C19CYP2D6CYP2E1CYP3A4CYP3A5UGT1A1UGT2B15ABCB1ABCB11ABCC2ABCG2SLC22A1SLC22A7SLC22A9NR1H4NR1I2NR1I3
Genes (26): ABCB1, ABCB11, ABCC2, ABCG2, ALB, CYP1A1, CYP1A2, CYP2A6, CYP2B6, CYP2C18, CYP2C19, CYP2C8, CYP2C9, CYP2D6, CYP2E1, CYP3A4, CYP3A5, GAPDH, NR1H4, NR1I2, NR1I3, SLC22A1, SLC22A7, SLC22A9, UGT1A1, UGT2B15
